Paper: PMC12653042
Gene lists read by software from the paper's tables and supplementary files (Rummagene). Names were converted to human gene symbols, whatever the organism studied; row order is not kept.

Column: jpm-15-00543.nxml-Table_A1-Metabolizer_Status
Genes (6): CYP2C19, CYP2C9, CYP2D6, CYP4F2, SLCO1B1, VKORC1
